Paper: PMC8762874 (part 2 of 2)
Source: Rummagene, which extracts columns of genes from supplementary tables. Genes are given as human symbols even where the study used another organism, and not in the table's order.

Column: 12860_2021_404_MOESM3_ESM.xlsx-DEGs_of_72h_VS_Control-Gene_Symbol
Caption: were detected to be differentially expressed, including 1045 up-regulated genes and 626 down-regulated genes (**Supplementary Table 2**)  Additional file 3: Supplementary Table 2
Genes (1053): MXD4 AVPI1 FRRS1 KHDRBS3 MARCKS ZNF526 ADARB1 SYT12 DPYSL2 FAXDC2 RAB7B IL6 JUNB RPF2 GJA3 ZMAT4 BAMBI HLA-DRB1 MFGE8 KCTD12 GTPBP4 NUAK2 PHGDH FSTL1 CBS PTGER2 TRMT1 YPEL3 CIART PLAAT4 COL11A2 SDC3 DMBT1 ADAMTSL3 IGFBP5 NEDD9 TRAF1 ZC3H12C CDH5 SUOX FOSL1 ZNF667 NRP2 MRPL32 MAT1A APLN ASB2 GDNF DDX21 YPEL1 PCDH18 ATP8A2 PDE6C LIAS TP53INP1 KIAA0232 BBS12 NIFK MRPL24 SNX12 CTSK PCSK9 SLC1A4 DDRGK1 BRWD3 OSBP2 EGR1 PURG SCPEP1 KICS2 PLSCR4 GOLIM4 SCNN1A CYP24A1 ZNF566 FBXO27 GBP4 ANXA2R NALF2 SMARCA2 AASS ZNF473 LIMA1 LCN2 ARHGAP29 PDGFRB INTS6L DOK6 PORCN H2AC25 POMZP3 ALOX5AP ITPRIP SCN3B PIK3AP1 TSSK6 BICDL1 TMEM35A HSF2BP RPN2 NEFH PIR ARL4C TTLL1 ZSCAN21 APAF1 RIC3 SH3BGR H4C15 CAMKV ZNF844 DISP3 GPR158 CD74 GATA3 CCDC78 CLIC4 PTPRR SNN SMAD6 PCDHB5 GCNT2 CEACAM1 RPL35 ARHGEF6 EIF3D KCNH4 CD14 DSCAM RSL1D1 CALHM5 SLCO5A1 TEF ALDH6A1 SCG5 MAMDC2 TNFRSF9 IMP4 LLGL2 TM6SF1 SLC4A7 YJU2 TXNIP ALG1L2 MESP1 SPTB LDLRAP1 SNX30 GNPTAB RELN ALOXE3 SDC2 C10orf143 RBP1 SLC13A5 SBSN STEAP2 TNFRSF12A YPEL2 ARX RIMS3 ERAP2 IQCH PTGFRN LYAR FERMT1 TTYH3 EXOSC5 METAP1D SMAD7 C10orf105 SLC25A19 SNAI2 GRIN2A B4GAT1 NLRP1 FXYD5 XKR6 VEPH1 SERPINE2 MYOCD BTBD8 PBX1 VILL PHF21B ASB1 CKMT1B TRANK1 FTSJ1 ZC3H8 NRG1 TNFSF15 MAGED1 OLR1 SH3BP4 NHS GPAT3 RRP9 PFDN2 SLC6A15 MRPL2 MARCHF4 PIGO ADPRHL1 BOP1 DKK3 RCAN3 FCMR UBXN8 ZFPM2 SMYD5 COL5A2 LRP1 LY6K CCDC85B EEF2KMT C11orf68 FOSB CCDC87 B2M WDTC1 CDHR2 SNAP25 DDR2 KLHL24 AOX1 INHBA JARID2 ATOX1 COL15A1 SLC17A5 RTL8C SLC25A23 RASSF10 COXFA4L2 CPLX1 SAMD9 MEST CHCHD4 CSDC2 RPL28 C8orf33 OLFML2B NRTN ZNF561 ESRP1 OTUB2 MRC2 ATOH8 RTKN2 SLC7A6OS ADAMTS5 TCIM PDSS1 SRGAP1 ULBP1 SPATA18 DMBX1 CD37 GLI1 IQCN RPS15 HOXD13 MITF TTYH2 RRP12 CSF3 MRM1 PLCB2 SLITRK6 LDLRAD4 NIP7 PRDM1 EDIL3 THAP1 ABHD17C CALCOCO1 NGF LETM2 BDNF MPP4 ARID3B PSG4 HMCN1 AKIRIN2 CCNG2 CLIP3 CCDC71 TOMM34 TOE1 FAM216A NFAM1 MRPL58 SPARC RCAN2 ZMYND15 KIAA1755 FOXQ1 NLE1 PES1 ADAMTS9 F13A1 SLC6A6 UTP4 GABRB3 ZC3H6 AFG2B LCMT2 ZNF699 AARS1 SH3RF1 SH3BP2 CALD1 DPF3 C1orf74 TTC3 ARID5B PPARGC1B CTU1 NKX2-5 DNTTIP1 NFKBIB FBXO32 FSTL4 TIPARP AP3B2 CEP162 CDK6 PCYT2 RIN1 PHEX RPL6 C3 ANKRD33B JAG1 PCDHB13 C6orf141 GFRA1 NIPSNAP3A ADAM21 PROS1 CDH22 NXPE3 TM4SF1 GRAMD1B PRMT5 RAB6B COBL F3 DOCK4 BSN CA13 PAX8 CYS1 FAM86B2 TXN BMF CD1D BMP6 LIF MRPL45 PLIN4 PDRG1 FARS2 NR3C1 CABP1 SLC27A2 CALU SLC4A4 GRIP1 CCDC117 GCNA TMEM130 ITPR1 NCKAP5 CDH24 RGS2 TIGD6 SNU13 INSIG2 GLYCTK KDR SEC11C NPAS2 PCDHB6 ATF3 LENG9 RGS9 NUP62CL GRIN1 BATF2 FBLN7 BDH1 ISLR2 PDGFD MRPS34 PTP4A1 IL15 CCDC80 VSIG2 VLDLR GNL3 RYR2 SLC7A2 MOK RAMP2 SPOCK1 USP36 TBX20 ABI3BP PNO1 RAC3 CCDC137 NMNAT2 ZPR1 KCNN4 PCED1B SORCS3 MRPL36 IMPDH2 BMP4 NR1D1 HK2 TATDN1 CASP1 PTCH1 REEP1 ADAMTS2 H2AC6 APCDD1L IL24 ABCB1 MOV10L1 C6orf89 RASSF1 PUF60 PDCD1LG2 PDE7B LAPTM5 PTRH2 UCP3 PPP2R2A PSAT1 RNF181 NEBL MYBBP1A DPH5 B3GALT1 ICMT ALKBH2 RGL1 SH2D2A PLXDC2 SOX4 ALPL NOVA2 PPP1R15A WDR93 ITGAV TMEM52B ANOS1 CBR3 CD82 SPEF1 XDH HOXB8 ABRAXAS2 NCAM1 SLC6A9 TMEM171 PCYOX1L RPUSD2 CCN2 POLR3D PPIF ANXA10 ZNF280C DOK3 MMP1 MYL5 TERT LY96 C1QTNF2 ZNF461 KBTBD8 CCL2 SLC16A6 FLI1 DMKN SFXN4 ATP2A3 LPXN EOMES NOC4L TRIL SCG2 IL1R1 TMEM11 HGH1 POLR1B PTPRJ ALKBH1 FBLN5 FRMD6 TRIM56 DDX20 UNC5C KLHDC7B NEURL3 STAT2 H4C14 TGFBI NOP14 COL1A1 IFI44 EMILIN1 HFM1 ZNF260 BNIP1 ALDH1L2 PTCD2 GFER MCTP2 ISM1 TMEM170B KIF21B PCSK1 MYEOV WDR43 TBC1D30 LASP1NB STOML2 MAST4 MIMS2 ELAPOR1 TFAP2C SDSL SLC7A7 PDE5A RDH10 CKMT1A ZBTB40 CD4 ZNF485 EREG ETS2 ASAH2 AR RUNDC1 FZD10 INHBE SYP THG1L FAM86B1 IL6R GPC3 ZNF790 AKAP5 NEDD4L COL18A1 ADM NFATC2 DEPTOR CDS1 CLGN TCHH RRP1 SMOX HAS2 ANKRD30B PITPNC1 TMCC2 CFAP300 CYTH1 TSEN2 TWNK COA4 CGNL1 SERPIND1 DENND2C MARS2 ATF7IP2 WDR3 C4orf33 ID2 SLIT3 ZNF627 RUNDC3B FBXO28 XAF1 GORASP1 TLR3 MATN2 CHAD KARS1 SERINC1 PTGES NT5C SH3RF2 EFCAB6 LRATD2 TLL1 UQCC6 ZSCAN20 ADGRE2 NOCT COL4A6 FZD8 ACTR3B NTM IRS1 SCD TSR1 DHRS2 SMPDL3B COL5A3 RARRES1 BEST1 CCDC28A PLEKHH2 MRPS18A SLC39A10 NCF2 ZC3HC1 ZCWPW1 MRPL17 PLA2G4A NOP16 ABL2 COL4A2 CDT1 RPP40 CTSO NREP SHANK2 PDZRN3 TLE2 MRPS2 NYNRIN RNF25 DNAJC12 PBXIP1 RNF227 ADAMTS6 CDCP1 DLL3 MAP7 TMT1B RNF152 LRRC17 SLC6A11 EFNB3 GPATCH4 EXPH5 MGLL MST1R RHOB PRMT3 ZNF165 GEM NIBAN1 WDR4 IFIH1 HBEGF SEMA3A ATF4 NOPCHAP1 CR2 HDAC9 COQ5 FJX1 FGF13 MEGF9 RGS20 MRPS18B ENC1 CHP1 GRIP2 FANCF NTRK3 LGI3 DOCK8 ALPK1 ARFRP1 HSPA2 S1PR1 PRSS3 C19orf44 ATP5MC1 CENPO FDCSP ARK2C NDUFAF8 SURF2 ZNF483 GADD45GIP1 SLIT2 NES ACHE SV2A ZCCHC4 NUPR1 DDX31 OLFML2A MOCS3 THBS4 ZNF425 ZNF804A SLC26A1 PCYT1B PRELID2 TRIM9 NIPSNAP3B FNIP2 HCAR1 BOC PRAG1 LAMP3 SLC1A1 PTPRO MAML2 SYTL4 AIMP2 RXYLT1 CSGALNACT1 PKNOX2 ZNHIT2 ZNF317 COL4A1 ARC TMEM270 FARSB ZNF501 SHC4 ZBTB38 SRFBP1 IBA57 RHBG MPZL1 TMOD1 SSUH2 DDHD2 GBP1 NLRP3 LBH SH3GL2 PRRG4 DIRAS3 FOXN4 JPH1 CDKN2B PLEKHH3 ZNF593 HS3ST1 GLMP VCAM1 STARD4 CD207 NID1 KCNMB4 IL1B HAPLN3 MED18 STX1A NSRP1 GPC2 MAPK8IP2 FABP3 GRN KCNQ5 SAMD14 TRIM69 ZBED8L SLC24A4 ZIC2 BATF3 SLC2A12 PCK2 GLT8D2 CDHR1 CCBE1 CATSPER1 EXOSC4 WNT6 CACNA1I UFSP1 KLHL21 PSCA NRCAM USE1 PHF24 SPATA17 MED11 ADAMTS1 UTP20 NTSR1 ZNF70 H4C8 RAB26 NAT9 TMEM184A GLIS1 GPX8 LENG1 NOB1 MBTPS1 ACOX2 DCTPP1 ADAMTS8 PCDHB11 PPRC1 VGF KCNS3 NOLC1 TMEM40 DDIT4 UTP14A KRTAP1-5 DUSP19 SNW1 RPS26 IL11 PEF1 ADTRP CPE DRD2 TRMT44 MYPN YDJC PLA2R1 PLCD4 FOS AUP1 RUNX2 NEK11 TAGLN3 PKD1L1 DNAJC22 PDCD4 ARRDC4 CBX6 ZNF426 LAMC2 PLTP NOG INSYN2B GPC4 SLC7A11 APOL6 HYDIN PAX5 MEFV PDZD7 GABBR2 MYOF PAK1IP1 NAA15 PSPH SHISA2 LOXL1 ABCA1 CREB5 EPHB1 PTGS2 TMT1A ADAMTS17 HGSNAT STAC2 BOLA2B ADAT2 CFAP54 GRIK3 TRIB2 IL34 CTSA ALAD B4GALT1 AMTN DOCK2 DAND5 OPN1SW PKP3 RSPO3 RPL12 XKRX CCNG1 CHGB QSOX1 KCNAB2 ZNF442 DRAM1 CSF2 NR0B1 STARD13 CYP39A1 DUSP4 CLMP RHOBTB3 SLC2A5 SAMD9L RABEPK SCG3 MIX23 RECK SLC14A1 PLEKHG1 PHLDA1 TOP2A SLC40A1 MYL3 IGFBP3 MATN1 CFAP65 NFXL1 TRMT61A HCN1 SLC12A6 NAV3 MMP7 PWP2 RFX8 ADARB2 SCN4B PCMTD1 AJAP1 DACT1 ANGPTL4 ADGRA2 DNASE2 MRTO4 HSD17B14 PDE4B SRM KCNK5 IGSF3 LOXL3 WARS2 FBXO2 COL5A1 TENM2 SKIDA1 CASTOR2 LDAF1 ZNF613 TNFRSF11B SMIM13 RPL23A SORT1 SYNE1 BMPER TTLL7 DTWD1 KRT18 IL1A SPNS2 BTN3A1 PDE10A JDP2 HLA-DQB1 ZNF14 DCHS1 SH2D5 CMKLR2 SUN3 NECAB1 GAL RP1L1 BRIX1 NR4A3 AEN SBK3 NKRF RAB9B VWA1 SIRT6 TIMM50 RAPGEF3 TRIM67 RASGRP1 EML6 FNDC1 ZNF414 MRPL10 MMP11 SMIM14 LOX CLUH GPCPD1 PLA2G7 CDH10 PUM3 LXN BCAT1 TMEM132B UBFD1 DNER EBI3 PLEKHB1 CDKN2C RSPH9 ZNF416 EIF4B LMOD1 C1QL4 ZNF614 KCNJ11 SPHK1 PERM1 PHF5A PAK3 SMAD9 IL33 SYT5 MISP CEMIP ITM2C COA7 PARP14 CCDC174 KLF15 BYSL THAP3 IFIT1 VASH2 NPY1R CCDC86 TMEM147 MSC IDH1 DMRT2 PUSL1 TMEM263 EIF3E GRIK5 INA SLC22A4 COL8A2 ST6GALNAC3 GNG7 WNT2B ABCG2 SLC16A8 TLCD2 MYOM1 RUVBL1 NXPH4 FOXO4 DHRS7B SLX9 ZNF239 KDELR3 WDR86 SEL1L3

Column: 12860_2021_404_MOESM3_ESM.xlsx-DEGs_of_72h_VS_24h-ID
Caption: were detected to be differentially expressed, including 1045 up-regulated genes and 626 down-regulated genes (**Supplementary Table 2**)  Additional file 3: Supplementary Table 2
Genes (1069): CPLX1 USP3 NOB1 SRFBP1 ANGPTL4 SYTL4 LSAMP ADRB2 KIAA1217 COL11A2 GATA3 EIF4EBP2 PCDH18 CCNG2 RSPH9 ZNF526 C1QL1 H2AC6 SERPINB7 LOC102724560 SLITRK6 PLEKHB1 C4B TIMP1 AGTPBP1 PTGER2 PTPN13 IGFBP5 EFNA2 GALNT2 NWD1 SLC30A10 NPY1R FNDC5 SLC7A2 UTP20 KLF5 TNFRSF12A CDH24 PLA2R1 IGFN1 ADRA2A SH3GL2 PFKFB3 PRMT3 ZNF627 SDC3 ZNF485 WDR86 SH3RF2 CTSW ZNF317 IER3 FBXL16 MEIG1 PCMTD1 NEFH SPRY1 ZIC2 DRP2 NALF2 ABCA1 PRDM2 QSOX1 NLRP3 SMARCA1 ZNF239 ALDH6A1 MEFV KHDRBS3 DUSP19 NR4A3 TERT SLC8A3 PKNOX2 LRRC17 H4C8 BMF STEAP1 HSF2BP CH25H RHOJ SPACA6 PPP1R15A RRP9 NTM DUSP10 SFXN4 FOXN4 TRIM9 GPAT3 ITPRIP FZD8 PCSK9 LCA5L NUAK2 FUT2 EDIL3 MCPH1 H1-4 CSMD2 PLXDC2 MMP11 MARCKS PLEKHD1 PHLDA2 COL5A2 PACSIN1 GPR158 TMEM132B ZNF844 C13orf46 SLC7A6OS OLFML2B ZNF92 ELAPOR1 PID1 MFSD2A APCDD1L NES MISP NKX2-5 PDGFRB DLL4 NEURL3 MAP7 DGKE LIAS TMT1A S1PR1 CCN5 CCND2 TNFSF15 WDR43 MYBBP1A LPXN RASGRP1 PTPRH CFAP58 SCG5 ICMT ZSCAN21 IL6R CABP1 JUN BNC2 ANK1 HRCT1 AKAP5 NR3C2 SMIM14 ABL2 COL15A1 RRP1 IFI44 SH3RF1 CALU AFG2B TRIM69 IL24 NRG1 ATP8A2 ZNF441 FRZB APAF1 CNN1 PDGFD PDE7B FJX1 HS6ST2 EBF1 CXCL8 RASD1 SPOCK1 EPPK1 MYC SPATA18 TLE1 GCNT2 MRTO4 DAND5 PUM3 STC2 SYTL5 TENT5A PIR AMPH RDH10 F3 GFER STMN1 SLC2A12 ACOX2 SLC27A2 NAT9 DRD2 CDK6 TCEANC RAB9B PCDHB10 PTPN22 PPIF WNT2B STARD13 TOP2A FAM86B2 CCDC86 ASB9 CIART WNT9A ACTG2 SLC12A6 RASSF10 FRMPD4 DMRT2 AEN SCN4B CDC42EP1 GRN GRIP1 INSM1 RND3 MASP2 RASGRP2 HLA-DRB1 LAMC2 C10orf143 GSTA4 SHISA2 CHST8 CPEB2 PDCD1LG2 SERPINA1 OTUD7A ANPEP CCDC87 IL7R NTRK3 SEMA3A ZEB1 SERPIND1 TMEM37 C11orf71 GREM1 AVPI1 EFNB3 GPATCH4 IL6 TMEM184A RBP1 KLF2 DOCK4 FDCSP ZBTB38 MXI1 SSUH2 USP36 ZNF460 CHRM2 MAMDC2 COLEC12 DPYSL3 PCSK5 SHC4 H3C14 PCDHB2 EMILIN2 NPAS4 KICS2 NPIPB2 LPAR5 BNIP1 COL18A1 RIMKLA PPRC1 UBE2E3 PITPNC1 B4GALT1 CCRL2 ALAD SLCO5A1 ZBED8L F13A1 LGI3 COL3A1 MRPS18A PTCD2 RIC3 ANK3 LOXL1 KLF15 ADAMTS9 SAP30L TCHH JPH1 FAXDC2 HYDIN MYOCD LHX6 TMEM132E CLDN1 LAPTM5 ITGB1BP2 IL15 ITGAV SH3BGR FCMR TIGD6 PSG4 GTPBP4 HR SLC6A11 PRELID2 SLC25A23 EXPH5 PTCH1 NPPC MRC2 GPC3 CLIC4 SBSN RPS15 HDAC9 ATOH8 FLI1 NIPSNAP3A PLA2G7 TIPARP DNAJC12 FA2H IRS1 RPF2 FOSL1 ARHGAP29 EHBP1L1 FHOD3 CD74 AMPD3 CXXC5 SKIDA1 MBLAC2 HMGA1 TTYH3 GDPD3 SORCS3 TBX20 CCDC137 TMEM41A SMYD5 LPAR3 XAF1 PAK1IP1 SLC14A1 BCL2L11 ADAMTS5 HRK NPAS2 VDR KCTD12 ACHE EPHA2 PLAU ETS2 RPE ZNF608 LYAR RIMS3 IQCN THNSL1 C6orf89 EDNRA NTSR1 SAMD14 GRIK3 ADGRD1 RELN SCPEP1 MRPL45 PCYT2 DHCR24 SCN3B HCAR1 EFCAB6 TGFBI ICA1 EVX1 PLSCR4 EEF2KMT ADGRE2 WARS2 COL5A1 NEUROD2 KRT34 H4C14 MARS2 ITM2B SNAI2 ITGA2 TM4SF1 BBS12 ALOXE3 PTGFRN ATP6AP2 PTPRN RNASEL CACNA2D2 REEP1 LRGUK MST1R ZNF571 SDSL GCSAM ZNF14 SLC25A19 PLAUR IL34 CALHM5 HOXC13 ZNF264 IMP4 VASH2 TSR1 UTP4 PDE4B TRIL DNAJC22 TIMCC VCAM1 KLHL21 SEMA6D CCN3 GABRG3 GBP1 SHANK2 DHRS2 ZNF614 MOK PBXIP1 ZNF425 GDF15 PLAAT4 ISLR2 LDLRAD4 COA7 ZPR1 PTGER4 NCF2 KLHL29 SERINC1 IL37 ACAN TLR3 ERG MLC1 INSYN2B CTSO ABI3BP MAGEH1 IRAK2 MSRB3 ENC1 GCNA STAC2 BMP2 STAT2 BTN3A2 SETBP1 PAX8 FKBP14 TMEM11 BMP4 ABRAXAS2 NFKBIB RIOK2 CDC42EP2 KCNN3 NNT SURF2 PAK3 COBL CLIP3 NLRP1 VEGFA FRMD3 PDIA4 HES7 SEMA3C TMEM163 NHSL1 TDRD7 R3HCC1L STARD4 CYTH1 TNFRSF10A HGSNAT SYT5 CDS1 PDE10A TMEM147 SDC2 RGL1 RGS20 SYP MOCS3 GNPTAB ALCAM DPYSL5 CYP39A1 PORCN GAL PTHLH AOX1 RYR2 TBX21 CNST KCNAB2 EHF SH3BP5L ANXA1 LENG9 PCYT1B NEXMIF SLC39A10 IQCH CCDC174 C1QL4 LOC102724428 NOS1 ADGRG2 IRS2 AMTN HFE GABRB3 TBXAS1 ADARB2 FBXO27 DPYSL2 GPC1 IL11 INSIG2 MCTP1 IGSF3 EMILIN1 TMOD1 SLC6A15 IL1B PRSS3 CBS KIAA1755 PCSK1 DDX21 GNG7 KCNMA1 ANOS1 NOP14 SLPI ZSWIM9 DUSP5 DNER DEGS2 GSTO2 OSBP2 ADAMTS1 UBE2QL1 RPN2 MGLL GSN FBLN7 WFS1 SNN CTSA TMT1B FRRS1 EBF3 INSM2 NIFK TRMT44 PNO1 TMEM40 ZMYM3 DPF3 FGF13 CXCL3 SENP7 BRWD3 MAFF MATN2 TMSB4X SLC7A14 SLC16A9 PTPRR MYL5 C19orf44 AKIRIN1 COL4A1 TFB2M THAP1 ANXA10 ZNF777 ZCWPW1 ARHGEF6 CCN2 HBEGF MEST ZNF426 SYTL2 SORT1 PDRG1 TAGLN3 PPP2R2A NAV3 CD82 NNMT CDKN2C GPRIN3 THUMPD2 MMP7 SV2A PFDN2 ANKS1B PHF24 ABCG2 KCTD4 MRPS18B ZNF667 CNIH3 NR1D2 CDH5 SLC7A8 SCG3 TOMM34 ZBTB10 LMNB1 SHISA9 NEBL RARRES1 KDELR3 DRGX H3C15 ALKBH1 IFIT5 MYOF PWP2 BMPR1B TMEM52B COL4A2 TXNIP GPCPD1 EDN1 SIPA1L1 DOCK5 MBNL2 RGMB HS3ST1 SNW1 COL8A2 CD14 MAGED1 TSLP HLX C1GALT1C1 GBP4 NEDD4L GPX8 GADD45A NIP7 GLMP CD34 CNNM1 B3GALT1 NREP HMCN1 TTYH2 CROT HELT C14orf132 NUDT10 TMEM35A PPARGC1B GM2A MCTP2 CD4 PRDM8 PCDH9 ENTREP2 ALPK1 GAB2 GDNF GAB3 MARCHF3 KLF4 NMU MAST4 HSD3B7 SMAD6 IL33 C1QTNF2 HLA-DQB1 FSTL1 KLF6 PLK3 MYH15 ATF3 SMOX HOXB8 CXCL1 COL1A1 ADTRP NECAB2 SNAP25 VCAN NLE1 SLIT3 AP3B2 ARC SLC3A2 GRIK5 STX1A SCNN1A TBX2 TRAF1 NT5E EXOSC4 FAM107B ARID3B B4GAT1 AREG SLC1A1 IDH1 ZG16B NR4A2 HK2 LONRF2 BAG4 CEMIP LBH MLLT11 NYNRIN SDK2 ARID5B SEMA7A NXPE3 NT5C CEL ZC3H6 TSC22D1 CYP1A1 FGF2 CKMT1B PCDHB11 LXN FNIP2 TTC39A SLC35F3 NFXL1 LFNG PRDM1 RAC3 CDH4 BOC MARCKSL1 ENKUR DUSP4 SYT12 MAP2K6 COL13A1 UBAP1 ABCD1 ZNF561 ZNF707 SFRP1 TSSK6 CSF2 CR2 MPP4 ACP7 GFRA3 RIN1 SPNS2 FOXQ1 LMOD1 TP53INP1 TRIB2 SOWAHC NGFR POMZP3 EMID1 DDR2 PCDHB6 KRTAP1-5 CCL2 KCNK5 LENG1 DTWD1 PLEKHA8 TMEM178B PYGL UTP14A DIO2 DACT1 MAP2K3 LETM2 CEP162 LTO1 CCDC78 DDX31 THBS4 PCDH10 ADGRA2 ZXDB BCAT1 HLA-DRA ST3GAL1 COL6A3 GRAMD1B GCC1 C12orf60 IGFBP3 SLC22A4 SIK1 SLC24A4 ZFPM2 HIC1 BRIX1 GABBR2 VWA1 ADARB1 PLA2G4A RASGRF2 FARSB NOC4L DISP3 ERAP2 ADAMTS6 NR1D1 RGS2 FOXD1 CCM2L CXCL2 TLCD2 UCP3 ALOX5AP NOVA2 EMP1 DMKN ANTXR2 PRRX1 ZNF527 ZNHIT2 C8orf33 SCRT1 PTN SH2D2A RCAN2 ITPR1 EPHB1 ACTR3B BICDL1 WDR75 ZNF501 SMIM3 TBC1D3C CDCP1 SERPINH1 CALD1 RTKN2 CDH10 BTN3A1 VWA7 MITF ZNF416 PSPN SPRY4 H2BC18 ADAMTS17 ERRFI1 WDR3 CTNND2 BCKDHB YPEL1 CORO2B CSDC2 TTLL1 TATDN1 SLC6A17 FAIM2 XDH KBTBD8 HCN1 ZNF566 C4orf33 EOMES TRMT61A IFIT1 AKIRIN2 AIMP2 MMP1 RGS9BP LAPTM4A ALG1L2 FERMT1 MRPL10 KLF11 MEGF11 IL4R ZNF467 MSC SCAND3 LRP1 CREB5 ABHD17C KDR SH2D6 ARRDC4 BAMBI PDE5A KAZN JAG1 ZFAND2A HEXIM2 SSBP2 MEOX1 HAUS2 ALDH1A2 AJAP1 VSTM1 KCNB1 H4C15 PCDHB5 RUNDC3B LLGL2 MBTPS1 OLFML2A TMEM52 NDST3 RRAS CDK17 CITED2 ZBTB7C DUSP1 NKD2 AK8 RRP12 PAX5 YPEL3 COL8A1 SPHK1 CORO6 TMEM171 ZNF593 GARNL3 PDZRN3 CALCOCO1 MXD4 PKD1L1 FOXF2 GPC4 ETFDH INA NSRP1 EFEMP1 EIF3D TRAM1L1 MAGEE1 MYL9 RHOB NUDT11 ZNF699 TMEM200A ALPL OXTR CD274 EGR3 NRTN YDJC ADPRM NUDT13 IFIH1 SAMD9L NGF KLHDC7B CKMT1A ZXDA TASOR2 TRIM67 LCMT2 RASSF1 RECK LIMA1 EPB41L4B NOC3L CHIC2 ZNHIT6 SLIT2 NRP2 PCDHB12 AMDHD1 TTC3 HLF ZC3H8 ZFP36 FST BTNL9 ABCB1 TSEN2 PROSER2 NOP16 DSCAM CACNA1I CPE NR0B1 PIGS CXCL12 TAF4B XKR6 BDNF DEPP1 DKK3 SDR16C5 CCDC92B RHOBTB3 GJA3 ADM PSCA ZCCHC4 RAB7B WT1 ATP1B1 TMEM156 GCGR SLC6A6 NOG RSPO3 APLN DUSP2 HAPLN3 TNC MESP1 COL26A1 BCL2 PAG1 COL14A1 FZD10 SPARC LINC02798 LASP1NB IL1A PHLDA1 ZNF613 ENTREP1 AUP1 DEPTOR ADAMTS8 SPRY2 SLC9A2 DOCK2 C1QTNF9B ZDHHC12 KCNJ2 THAP3 RAB26 TMEM170B BYSL BMP6 MIMS2 CSF3 SMOC1 APOL6 GEM

Column: 12860_2021_404_MOESM3_ESM.xlsx-DEGs_of_72h_VS_24h-Gene_Symbol
Caption: were detected to be differentially expressed, including 1045 up-regulated genes and 626 down-regulated genes (**Supplementary Table 2**)  Additional file 3: Supplementary Table 2
Genes (1191): LY6K CTSW AKAP5 ZNHIT6 ZNF790 LENG1 BMPER CPEB2 ADRA2A NKX2-5 ANXA10 ZNF264 SAP30L FRZB CYP39A1 TRIM69 ZNHIT2 MEST WDR86 NOP14 SLC14A1 TRMT61A TRAM1L1 CSF3 AMDHD1 UBAP1 C11orf71 MIMS2 GADD45A APCDD1L STC2 FOXD1 CNNM1 ZNF14 C1QTNF9B DUSP2 PDE4B KLF2 MOV10L1 TIGD6 LCMT2 DPYSL2 CD274 MYBBP1A SPRY1 RASGRF2 GRAMD1B CD37 H4C8 RGS2 CBS B4GALT1 PTPN13 ATP8A2 CDHR1 GRIP1 DOCK2 SYTL5 MYPN ZC3H8 LAPTM4A MAMDC2 TRIL ZIC2 ADGRA2 GBP4 RARRES1 VCAM1 ERC2 SPARC NEUROD2 TNC NFKBIB ENTREP1 SOWAHC GRIN1 GRIK3 HK2 FRMPD4 GFRA3 PLAUR FDCSP LPAR3 MEGF11 RUNDC3B SMAD6 HBEGF AVPI1 C1QTNF2 DPYSL5 DGKE APLN CKMT1B FNDC5 DDX31 HRCT1 ZFPM2 SALL1 LASP1NB SPNS2 RPS15 RASGRP2 BMP2 IER3 TMEM184A PLCB4 PHF24 FOXQ1 C11orf68 ADRB2 JAG1 CNN1 CNIH3 ADGRE2 GRN ZNF317 XKRX PDE10A RBP1 LCA5L IGSF3 HIVEP2 MRC2 HDAC9 APOL6 CLIP3 NOVA2 ANK1 TMEM41A ABI3BP C6orf89 EOMES CNST MAST4 ZEB1 ADAMTS9 SHC4 GCC1 KCNN1 STARD13 ZBTB40 SH3RF2 COL15A1 TMEM35A ZNF441 ALOXE3 CORO6 PPP1R15A MT-ND3 EMILIN2 TSSK6 CCDC174 PRDM1 COL8A1 SDR16C5 NEXMIF VCAN ACOX2 TSR1 HES7 SCAND3 PRDM2 SSUH2 SLC7A8 NAT9 PFKFB3 ZSCAN21 CR2 KLF11 CCM2L CEP162 MXD4 MCPH1 NR3C2 SERPINH1 MYL5 RND3 FARSB CHST8 GAB2 WDR43 TMEM163 SNAI2 MLLT11 DLL4 HMCN1 CD74 YPEL1 CD82 TMEM11 TFB2M PYGL CEMIP GLMP ST3GAL1 MSC PBXIP1 TM4SF1 XDH STAT2 SLC7A2 AIMP2 CHIC2 CCDC78 KCNMA1 NR1D2 GRIK5 ZNF707 NREP CCRL2 COL18A1 CDK6 NECAB2 SFRP1 SHANK2 KCNK5 ZDHHC12 CDNF TIMCC TTC3 TRIM9 EREG RPF2 ELAPOR1 BBS12 PPRC1 DKK3 MEFV NYNRIN C8orf33 SLC16A9 SMIM3 DRGX ACHE RNASEL COL11A2 BTNL9 ZNF627 RYR2 LMNB1 PCSK5 TRANK1 RRP1 MAGED1 IRS2 NRG1 PDIA4 ANGPTL4 TCHH HSF2BP VSTM1 DIO2 C4B FOSL1 KCNN3 CDS1 PCDHB11 NFXL1 USP3 ACP7 SKIDA1 ZBTB10 PRDM8 PDRG1 MCTP2 AEN EFNB3 SLC7A6OS DUSP5 COL3A1 IRS1 ITGAV KCTD4 DMBX1 IRAK2 MMP11 INSM1 PAX5 UBE2QL1 ZSWIM9 LDLRAD4 VSIG2 NR0B1 TMT1A STEAP1 EPB41L4B ACTG2 COL14A1 IKZF4 CFAP58 RCAN2 IL34 TMEM147 NHS TRMT44 ANPEP UBE2E3 ASB9 ALPL ZNF70 DUSP4 SH3RF1 TATDN1 MYC SURF2 FRMD3 MST1R AUP1 CTNND2 PPIF RSPO3 NOP16 IL24 MXI1 DOCK5 CTSO CCN5 SETBP1 SLC6A11 NEBL PTPRN NKD2 DACT1 BDNF PDCD1LG2 BRWD3 ZNF319 C6orf141 LRGUK C12orf60 ADAT2 TSEN2 PBX1 HMGA1 SEMA3A UTP20 LFNG MASP2 TNFRSF9 PLA2R1 DPYSL3 NGF AKIRIN1 EMID1 ZNF613 BMP6 IDH1 RHOJ EFNA2 IFIT5 TBX21 ABCA1 HYDIN KCNAB2 MARCKS IL6R UCP3 SLC8A3 ERG ITGB1BP2 BMF TMOD1 CHRM2 LIF STMN1 PTCH1 ZNF526 FZD8 RSPH9 ADPRM XAF1 DNAJC22 TRIM67 LMOD1 SLC24A4 ADPRHL1 PCDHB5 CTSA BCAT1 H3C15 TSC22D1 CTSK SYTL2 ACTR3B NRP2 IL7R ZBTB7C ADTRP FKBP14 GABRB3 MAGEH1 IGFBP3 CITED2 ZNF527 ERAP2 IL1B C1GALT1C1 SYP CDH24 EIF3D ZNF165 IL6 TIMP1 NNT ZNF460 GPC3 TMEM270 ADM DRC2 SYT12 EMP1 NNMT STX1A TMEM37 DHCR24 EDN1 FOXF2 ADGRG2 TMEM178B FA2H DRD2 NPAS4 CDCP1 SMOC1 LTO1 NIFK GPC1 PLSCR4 XKR6 RIPOR3 ZNF566 ASAH2 FSTL1 PCDHB10 GFER CPE ARID3B DTWD1 MMP7 INSYN2B MAP2K3 PLAU DISP3 MRPL2 HLF RASSF10 MRPL45 ZNF426 LRP1 BNIP1 EMILIN1 CALD1 FAM216A AFG2B RIMKLA GCNT2 MOK OPN1SW PKD1L1 DSCAM LYAR PCSK1 MARCKSL1 MEIG1 TLCD2 PHLDA2 HAUS2 ANXA1 SEMA7A MYOF GPCPD1 KLF4 R3HCC1L IFIT1 DNER PTGS2 LIAS GEM CDK17 BCL2 PTPRR ZNF844 KBTBD8 SLC2A12 ALKBH1 SCN4B BNC1 CORO2B FAM86B1 ALDH6A1 DEGS2 GPC4 RIMS3 LONRF3 C14orf132 TSLP ZNF571 GCGR ALDH1A2 GDF15 TAFA3 HELT TMEM52B KIAA1755 NLE1 NXPE3 TMEM156 LGI3 TNFAIP3 TBXAS1 EHF MGLL IL11 KLF15 SLIT3 KRTAP1-5 GM2A RSL1D1 LRRC17 MARS2 SDSL ADAMTS6 PCLO MOCS3 MISP GDNF SLC27A2 POLR1B PERM1 RECK GARNL3 AMTN CYP24A1 GDPD3 MPP4 MLC1 ANOS1 WHAMM YDJC LAPTM5 STPG3 SLC12A6 RHOB CD14 SLC7A14 MAP2K6 RDH10 TBC1D3C ABHD17C DUSP10 BSN RAC3 SAMD9L KDELR3 ARID5B ATP1B1 CDH4 NLRP1 GABBR2 SPRY4 TAGLN3 CABLES2 PLA2G7 WNT2B IQCH PSG4 HS3ST1 CXCL12 EEF2KMT SEMA6D PKNOX2 ZC3H6 CDKN2C NFAM1 F3 ZPR1 NEURL3 RRAS IL15 PHF21B SH2D2A CCL2 TMEM40 COL1A1 BMPR1B CCNG2 PTGES CXCL2 QSOX1 ATF4 FBXO27 NR4A3 TENT5A SCG3 PCDHB12 B3GALT1 UTP4 SLC6A17 KCNJ2 NOPCHAP1 ZCWPW1 LBH HGSNAT CACNA2D2 SDC2 PSPN TBC1D30 PAQR7 SH2D5 H2BC18 NR1D1 LENG9 INSM2 COL26A1 RGS20 SEMA3C ZNF92 KCNG1 DOCK4 ITPRIP GABRG3 SLPI EGR3 VASH2 FBXL16 ZG16B TERT CCDC137 PLEKHD1 HRK DUSP1 NUDT10 CALHM5 ARC PID1 ENC1 H4C15 AK8 TMEM132B ANK3 HLA-DRB1 AOX1 PRELID2 COL6A3 CYP1A1 MAGEE1 VWA1 EHBP1L1 BRIX1 CDH5 KRT34 PSCA SV2A MYOCD PRSS3 ALAD NOCT TASOR2 GAB3 PTGER4 ZMYM3 OLFML2B COL4A2 NALF2 IL1A SRFBP1 SHISA9 FERMT1 BATF3 CEL CXXC5 SPOCK1 PCDHB2 SORT1 PRRX1 ETFDH CIART AREG TNFRSF12A NCF2 ODC1 GSTO2 CSF2 TMSB4X CALCOCO1 KAZN F13A1 VDR GRIN2A NT5C ARHGAP29 KICS2 CROT ZNF416 DEPTOR TOP2A CD34 RASD1 H3C14 TNFRSF10A PCDH10 SLC3A2 ZSCAN20 EPHB1 ABCD1 BMP4 SMARCA1 ITM2B BAG4 RIN1 LIPA GPR158 H2AC6 DMKN DAND5 GRIP2 DNAL1 GPRIN3 YPEL3 TTYH2 WDR4 FJX1 WNT9A LONRF2 FGF2 NWD1 MBLAC2 MRPL10 RGS9BP ZNF442 MATN2 HEXIM2 GPX8 PTPN22 ATP6AP2 MAFF WDR37 COL5A2 ZNF699 C1QL1 TMEM171 SLIT2 FGF13 ZNF614 ZBED8L MBNL2 LXN BCL2L11 ENTREP2 ARRDC4 TTYH3 FBLN7 NAV3 PTGFRN ATOH8 EXPH5 MT-ND5 RRP12 TLR3 SMIM45 FABP3 CXCL1 TRIB2 ZFAND2A CDH10 NUAK2 HOXC13 H1-4 FNIP2 USP36 C13orf46 NIP7 NTRK3 THAP3 CCDC86 ADAMTS17 TGFBI SDK2 ANTXR2 PORCN GPAT3 ADARB2 THNSL1 CSMD2 C2orf92 C1QL4 ARHGEF6 ADARB1 PLEKHA8 GOLIM4 SCRT1 SCN3B CACNA1I ZNF777 ADAMTS1 CLMP BCKDHB B4GAT1 MT-ND6 KCNB1 BNC2 PIR RELN PFDN2 THBS4 PCDHB6 CKMT1A MEOX1 SH2D6 RRP9 RNF227 EBF1 BATF2 DDR2 ZNF561 GPR146 GCSAM RGMB PDZRN3 FZD10 PCMTD1 NEFH INSIG2 ZXDB INHBA FAXDC2 C10orf143 DUSP8 NPIPB2 MYL9 EPHA2 PTPRH ABCB1 ZXDA TFPI2 CYTH1 PACSIN1 EDIL3 RPE MCTP1 CDC42EP2 ADAMTS8 FAIM2 ZC3H12C DNAH5 DPF3 TTLL1 LPAR5 PCDH9 PROSER2 WDR3 C4orf33 SNW1 SMYD5 TET1 RGL1 PRMT3 SAMD14 ICA1 NIPSNAP3A ALG1L2 KCTD12 KDR ZBTB38 ABRAXAS2 GSTT2 IFI44 SENP7 SYTL4 MSRB3 S1PR1 ANKS1B ACAN AJAP1 ICMT KIAA1217 HFE NFATC2 TLL1 IL4R GJA3 HS3ST3A1 PDGFD NHSL1 CSDC2 SPHK1 LOXL1 ZNF608 HSD3B7 GNG7 GAL PLAAT4 LSAMP DDX21 OLFML2A SDS TOMM34 SERPINA1 BICDL1 HLX IGFBP5 GLYCTK IFIH1 COL8A2 PTCD2 TBX2 RAB9B SBSN TMEM190 SMOX JUN CCDC85B PITPNC1 MRTO4 NPPC BOC ENKUR THUMPD2 PNO1 GBP1 DRP2 HOXB8 LAMC2 ZNF239 CPLX1 KLHDC7B SH3BGR TMEM200A TIPARP LIMA1 FRRS1 FAM107B NOB1 GSN CABP1 PCDH18 UTP14A NDST3 CXCL3 ZCCHC4 NLRP3 STARD4 SLC30A10 AMPD3 ISM1 EBI3 CATSPER1 SERPINB7 GNPTAB NMU PPP2R2A LHX6 ADGRD1 POMZP3 OXTR ISLR2 PSRC1 SRGAP1 MYH15 RASSF1 TP53INP1 NTSR1 GCNA RASGRP1 KCNQ5 SMIM14 ADAM21 PCYT1B TLE1 HLA-DRA OAS2 SLITRK6 AMPH BYSL CSGALNACT1 SERINC1 TNFSF15 SSBP2 CALU ZNF593 RIOK2 SIPA1L1 PDGFRB MFAP2 COBL NSRP1 WT1 SLC35F3 H4C14 RPN2 TMEM132E SDC3 EFCAB6 TXNIP EPPK1 ALPK1 FAM86B2 NR4A2 MESP1 KLHL29 CCND2 EDNRA SLC6A6 ZNF667 NUDT13 AKIRIN2 PCYT2 SLC25A19 PTGER2 ZFP36 KLF6 BAMBI PPARGC1B MAP7 WDR75 SIK1 OSBP2 GALNT2 NID1 RAB26 SPRY2 NTM EFEMP1 PHLDA1 SFXN4 LPXN NOS1 GAL3ST4 ITPR1 NPY1R COLEC12 COL5A1 NOG CH25H PTN PRRG4 GREM1 SORCS3 IGFN1 RFX8 SCPEP1 SPATA18 C19orf44 NT5E GPC2 DEPP1 VEGFA CLIC4 SCG5 IL37 DHRS2 MMP1 SLC6A15 PLCD4 NGFR INA WFS1 TMT1B TDRD7 TAF4B SYT5 SH3BP5L PIANP THAP1 AGTPBP1 BTN3A1 CCN2 AP3B2 ZNF425 RTKN2 LETM2 KLF5 MYEOV BTN3A2 ATF3 MRPS18A EXOSC4 CREB5 FUT2 MBTPS1 SCNN1A APAF1 DMRT2 SLC16A6 PAK1IP1 EVX1 RHOBTB3 TMEM170B NOC3L CDC42EP1 CXCL8 TTC39A PLA2G4A FST ZNF467 PLXDC2 GPATCH4 VWA7 FHOD3 PCSK9 LLGL2 NOC4L PDE7B SLC22A4 NPAS2 ZNF485 ZNF501 HR DMBT1 FLI1 NES RAB7B TMEM52 STAC2 SHISA2 PIGS PWP2 TRAF1 CFAP300 SLC4A4 OTUD7A HS6ST2 SLC39A10 PAK3 IL33 PUM3 ALCAM SNAP25 DNAJC12 FCMR SLC1A1 SH3GL2 ANXA9 HIC1 SCN5A SNN MRPS18B SERPIND1 RIC3 SLC25A23 COA7 CLDN1 PAG1 MFSD2A KLHL21 DUSP19 GTPBP4 NUDT11 PCED1B NEDD4L ZNF543 ITGA2 CCDC87 WARS2 VGF TCEANC ERRFI1 JPH1 GATA3 COL13A1 LAG3 PLK3 PDE5A EBF3 PAX8 CD4 ABL2 HLA-DQB1 COL4A1 PLEKHB1 NRTN MITF ADAMTS5 EIF4EBP2 ETS2 HCN1 SLCO5A1 IMP4 FOXN4 HAPLN3 IQCN GSTA4 KHDRBS3 SPACA6 ABCG2 TBX20 ALOX5AP HCAR1 SLC9A2 PTHLH REEP1
